Paper: PMC12828576
Gene lists read by software from the paper's tables and supplementary files (Rummagene). Names were converted to human gene symbols, whatever the organism studied; row order is not kept.

Column: mmc3.xlsx-Sheet1-Details_of_primers_for_qRT-PCR
Genes (10): GPAM FADS1 ELOVL5 XDH RAD23B SCD FABP4 PPARG LIPN FADS2
